Source: Rummagene, which extracts columns of genes from supplementary tables. Genes are given as human symbols even where the study used another organism, and not in the table's order.

Genes (6): NANOG, CDX2, ACTB, CASP3, ADAM10, CDH1
Column: jrd-70-229.nxml-Table_1-Gene

Paper: PMC11310388
